Paper: PMC6815812
Gene lists read by software from the paper's tables and supplementary files (Rummagene). Names were converted to human gene symbols, whatever the organism studied; row order is not kept.

Column: JCMM-23-7844-s002.xlsx-Sheet1-miR-down
Caption: confirmed targets of the common up‐ and down‐regulated miRNAs from peripheral blood leucocytes (Table **S4**)  Click here for additional data file
Genes (85): KLHDC10 CEP135 RLN1 GRAP2 UBL3 LAMTOR1 ZC3H12C SELENOF POLR3F DCAF7 PEX3 NFATC2 CREB1 IPMK PSME4 HDGF TNKS ATP6V0A2 MOB1B ZHX3 PHB2 HOXA7 DONSON SHCBP1 NUP188 STAT1 ZNF35 KIAA0232 TMED7 ATXN7L1 C21orf91 FLVCR1 CHML FEM1C SGIP1 SERPINA4 SYNM RACGAP1 RWDD2A GATA6 PLEKHA1 TYRP1 TSPAN31 MAPK14 PRR14L TMEM164 ZC3H6 N4BP2 FAM107B STRBP C11orf58 FAM53C MAP3K9 CRLF3 AMACR PIAS1 PLEKHF2 CSNK2A1 DEK TNFSF15 GPATCH8 IST1 BICD2 PRAMEF1 HMGB1 HECTD1 NPTN HSPA4L RBBP4 PDPK1 ALG13 MEOX2 PEAK3 ERBIN OSMR ZNF608 GRHL1 ELL2 DDR2 HHLA1 CELF1 LRCH3 IL20RB ARF6 ARPP19

Column: JCMM-23-7844-s002.xlsx-Sheet1-Unnamed_1
Caption: confirmed targets of the common up‐ and down‐regulated miRNAs from peripheral blood leucocytes (Table **S4**)  Click here for additional data file
Genes (143): ZNF785 SETD7 L2HGDH PKHD1 RGP1 ZNF268 MIMS1 PDZD8 NIPAL1 PLEKHF2 GABRB1 MLLT1 PSMB5 ORAI2 ODF2L CCSER2 SRSF7 CD109 YIPF4 ATF7IP ASB16 DDX46 KCTD7 GOSR1 GTF3C6 PPIP5K2 RAB1B VPS8 ITGA5 TRIM58 NNT TAF13 ZRANB1 RWDD2A BCLAF3 TRAPPC13 FHL2 THG1L ZCCHC9 CBX6 SALL1 SPOPL DSPP TNRC6A FCHSD2 TRPC3 TNRC6B KRR1 HSPA5 SKIC3 KIAA0319 DDX19B CTNNBL1 RCAN2 SOD2 SEMA4F WSB2 DPY19L4 GLIS3 PNRC1 TLL1 UGCG ARID5B SMCR8 UBQLN1 SLC35E1 PARD6B MT1A GRIN2A WNK3 REL VGLL2 ZNF267 PRIM1 CAMSAP2 SDE2 MAPK14 VAV3 USP42 ZYG11A TPRKB PRMT3 CSRP1 PRXL2A EEF1A1 GALNT1 ARL8A KLHL15 POLQ TGOLN2 RPL37 CCDC80 MBNL1 FUS LMNB1 KIAA0930 ZNF695 RBM27 WDR59 RSF1 ONECUT1 ARL6IP1 ZNF670 PLRG1 STX7 HYPK MYO18A ABT1 PCK1 ABCA12 DHTKD1 SOX17 GARIN1A MAGEB4 SARM1 NEGR1 SLC35E4 KIF13A RNF217 SIX1 STK40 ZFPM1 VMP1 IBA57 MT1E ZDHHC18 TRIB2 ZKSCAN2 TMEM74B KLHDC10 RHEBL1 SBK1 ORC4 PIK3R2 CDK6 SF3B3 EEIG2 KLHL5 PDHB STAT2 POLR3A BTBD1 CDC42EP3

Column: JCMM-23-7844-s002.xlsx-Sheet1-Unnamed_2
Caption: confirmed targets of the common up‐ and down‐regulated miRNAs from peripheral blood leucocytes (Table **S4**)  Click here for additional data file
Genes (141): ZNF786 AGO2 MAT2A ZNF284 ERVMER34-1 RRAGC ABCG8 H3C1 MICAL2 ZNF28 DDX19A TTYH1 FADS6 CLCN5 ZNF366 BCL2L1 PRDM10 LRRC58 CREBRF CTBP1 GGCX DPY19L1 PSTK GPR26 MMUT BBX PDCD10 ZNRF3 HNF4A MARCHF3 NWD1 CD38 ACTG1 STX7 RAB6C TNRC6B COL1A1 IPO9 YES1 FXR1 SEC14L4 TMEM233 RFX1 C2orf72 AFF4 CHRM3 KLHL15 DUSP1 ZNF99 OGT GTF2A1 NTRK3 ZNF208 SNTN ZNF91 PDE3A DENND4C PPDPF ST8SIA4 SVOP RREB1 VMA12 ZNF274 SERPINA3 AGBL5 ETS1 SSTR3 TRPS1 SLC1A4 TMEM239 CD44 PPP1CB WNT2B NOM1 MVK PAQR8 VMP1 TCN2 FNBP1L RNF20 H2AC15 CTNND1 NDUFB5 SBNO1 TIMM8B TRPM7 PRKAG1 SNAP25 RBMXL1 SOX4 BICC1 DBN1 PLEKHG2 BRPF3 SPRY4 USP14 ZNF138 PYCR3 PCGF5 ADD3 ARGFX NACC1 ZNF546 NOL4 PRPF40A PDZD8 SDR16C5 KRT8 MAPK6 BAG4 NGDN RNASEL CEP57L1 SAMD12 GDPD1 RAB44 MOB3B ARF1 NR4A3 HSPA13 FADS1 CD55 ZNF253 CLMN PITPNM3 SALL1 EEF1A1 C1RL PAK5 EBF1 SCP2 SP110 VLDLR KIF6 GDE1 MDM2 ADCY7 IFFO2 RCC2 RDH11 SNRPE

Column: JCMM-23-7844-s002.xlsx-Sheet1-miR-up
Caption: confirmed targets of the common up‐ and down‐regulated miRNAs from peripheral blood leucocytes (Table **S4**)  Click here for additional data file
Genes (70): MICOS10 RUNX1 CNNM3 FOXK1 GGA2 NAGK PRPF6 INMT TFDP2 MITF DDB2 MAPKAPK5 HDAC4 MICAL2 PIP4P2 ATP1B4 HSD17B12 CALN1 GMEB1 HDAC5 ZSCAN22 WDR17 ZNF556 DDA1 CYP51A1 FNDC3B F2R KIF1C DSTYK NMNAT2 TBL3 RB1 SCD5 POFUT4 NUMA1 OTUD4 INAVA KDM6B GPR55 FITM2 KMT2D DIS3L FFAR1 TGFBI ATP6V0E1 ESYT2 MAFF REPS2 AKAP5 AAK1 ARSA FLG2 LYRM4 CHERP AACS HDAC6 DNAJC10 VCPIP1 CDC6 RPL10A STX4 ATP8A2 REXO1 NFX1 NOMO1 STRIP2 TGFB1 AGO3 LDHA GATAD2A

Column: JCMM-23-7844-s002.xlsx-Sheet1-Unnamed_4
Caption: confirmed targets of the common up‐ and down‐regulated miRNAs from peripheral blood leucocytes (Table **S4**)  Click here for additional data file
Genes (613): PAX3 APPL1 ANXA11 GTF2H2 EIF3M PDRG1 VPS4A UBXN11 NME3 IMPDH2 PISD HERC1 RPL36AL CLPB ASF1B RPL10 FEN1 PIGM PIN1 RPL35A VANGL1 TRAP1 MTMR12 ZMIZ2 CKB SUGT1 LACC1 MCRS1 COX7A2L SLC39A1 ATXN1 MGLL MPRIP STX17 PRRC2B PLEKHG2 ATP5PD ARF1 VPS51 ZBTB46 CYP20A1 POLR2C PTP4A1 BCL2L1 MRPL14 CCT6A POTEG COX5A EEF2 YOD1 PRKCSH EFNA1 ARHGAP17 CRTC1 GYS1 AGFG2 STXBP4 PIAS4 TNIP1 APRT MGAT5B EEF1A1 ANXA6 TUBG1 CS PSMD4 SCD GRAP2 SAP30BP HOXA9 MGAT5 XRCC6 ZNF649 ARID5A SPRY1 CCNQ TCOF1 SF3B2 SRRM2 HNRNPL MAP3K20 H2BC12 ST3GAL2 MYC MFSD2A SAE1 MSH3 NDUFS1 PAK4 SP1 LARS2 GEMIN5 CBS RFC1 SLC2A1 UBE2I VPS18 CENPI CCN6 TUBA1C TGFA CD151 MYO6 GTF2H2C NELFB HSD17B4 DDX18 RAD23A POLE APOLD1 PNMA2 U2AF2 HPSE H2AC14 PTGS1 POTEM ADORA3 PGAM1 KREMEN1 STAC2 BTN3A1 CTTNBP2NL PSMC5 GLI1 CENPB SLC25A3 ANXA7 H1-2 ZNF23 NEBL TACC3 MAGI1 SPN SNX7 CHIC1 WDR46 POLR3H EIF4A3 NDUFV3 PSME3 DDOST ZMYND11 COPS3 AMD1 PPFIA1 SMO NANS MED25 RPS8 HM13 DYRK1A RPS5 RELA PPM1F ID4 ESD ELOVL5 ADGRB2 RBBP4 HSPA4L ACACA CXXC1 DEF8 OSTC TAX1BP3 NSRP1 GTF3C1 METAP2 RNF26 CLMP LNPK HNRNPH2 MEMO1 DDX11 PPP1R18 TMEM129 TJP1 RAPH1 ACOT7 SPEM1 CDK5RAP2 FXR2 DLX2 ITCH IQGAP1 AGO1 RPL10A REEP4 PUM1 TRAFD1 TNKS HNRNPA0 PEX16 ABCC4 NFIX SUPT5H SLC1A5 PPIAL4G TMEM8B KIAA0408 SLC25A1 NFIC ARFGAP2 HTT FADS2 SERTAD2 MYH9 DAP3 CEACAM19 PARM1 BTBD2 UBE2S NUP160 HDHD5 MAZ TUBGCP6 TMX4 VDAC2 RPL27 SLC22A12 TCTN1 MED24 FBRS SLC26A2 NHLRC4 SCYL1 RPLP0 IGFBP5 UGCG ASS1 NHP2 WNT9B FBXO48 TRIM23 MDGA1 TAPBP UGT8 TIMM50 TUBA1B MRPL37 UNC45B SEC24B XPO6 NKX2-5 NOLC1 CPS1 SLC25A39 PSMD11 SOBP RAB18 PTPN4 KCNK10 UBE2Z TOM1 ITM2C PCDH11X EMC10 FOXC1 MAT2A HAUS2 AMZ1 PABPN1L ACTN4 TOGARAM2 POLD1 MEA1 NFATC1 ARRDC4 RER1 KDM2B AHNAK ARID1A PSAP HEXIM1 DNASE2 ZIC5 SLC16A9 RAB11B RAB6A GINM1 PTPN14 SEC61B PPIE RAB7A PITPNM2 KMT2D GNB1 SPEN PPIA HSPD1 AAK1 GMNN FASN CLPTM1 WBP2 EIF3B CRY1 IFT38 CAMKV SIX1 RBM23 ANAPC13 USPL1 RPP30 PPP1R10 TIMELESS HMGXB3 FUBP1 MZT2A MEX3D SRF RPS2 CABP4 LRRC20 OPRL1 ARHGEF10L GET3 NUP188 PLEKHB2 ODC1 DAZAP2 UBE3B STK40 TOMM40 PTBP3 PRRC2C SCARB1 STK16 CIZ1 PI4K2B SMARCD2 JCAD TMED9 SACK1H ACIN1 RBM10 SAP18 SBF1 UNKL KDELR2 AP2A1 ARNT RACK1 VAV3 RAB11FIP1 FAM107A DYRK1B ARID1B ARID5B TUT1 CFL1 MTFR1 CXXC5 VARS1 H3-3B MEF2D CD274 LDHB AK3 CDIP1 ETS1 KCNG1 WDR33 MID2 NTN1 KDM6B NOL12 VOPP1 ARHGAP26 COL6A1 PRKAR1A GHITM SPOPL POLR2A CDS1 G3BP2 HSP90AA1 HNRNPA1 ITPR2 GSE1 CCND2 MBD1 MCUB TBCB ACLY SAPCD2 EIF2B2 CCDC71L VMAC LRRC47 GNB2 RPS3 POGZ RARS1 MPI MFSD6 NEUROD2 KIAA0930 MCM4 BSCL2 ACTB RBM26 GID8 SON BIVM DDX20 GGA1 NSMCE1 AGMAT TBC1D10B EBP NFATC3 RPL4 CELF2 MSH6 SGO1 SYNJ2 PKN3 SYNGR2 TIPE1 GDF11 KLF7 DNAL1 MDC1 NUP62 RPL31 JADE1 WNT2B RAD51D KLHDC2 HSPA9 HSPA1B MYADM WIZ PKD1 IGDCC3 ISG20L2 ZSWIM6 PTK7 FAM43B ZNF783 TUBA1A SZRD1 TGFB1 PFAS DCLRE1C TRAK1 GPR45 SEC23B TTLL12 WASHC5 CLN6 ICAM1 MYO1C KLHL11 ATP5IF1 SARS2 IAH1 UBALD2 CCNF UBL5 SRCAP CREBBP MED15 DERL2 GAPDH RAB1B AGAP1 POU2F1 IPO5 CACHD1 DBT SMPDL3B RANGAP1 C8orf33 PGK1 ENAH PDXP HRH1 NSUN3 MYOD1 ZDHHC8 TUBB MKNK2 LRFN1 KHDC4 SEC23IP CUEDC2 TCF7L2 NACC2 SLC39A10 SHH KLHDC3 GRB2 PALM PSMD2 CSNK1A1 CHD4 FAXC TRPC5 RAP2B GNAS APOF DLST HUWE1 TRERF1 TP53 DNAJC11 GTPBP10 UBA1 PIKFYVE MYO1F POLM SANBR USP49 TMEM184A MAP4 GIGYF1 CHCHD10 PMS2 CCND3 YWHAH STX16 LDHA ALDOA NFE2L1 HLA-F ARPP19 RAN MKLN1 ZBED1 SETDB1 YTHDC1 WDR53 AARS1 NUDCD3 NSMF STAT5B SACM1L NEK9 DEAF1 TUFM HIC1 ZNF747 PXDN IRGQ SEPTIN8 NSD2 SF3B3 EDC3 RPLP1 SMS PIGG NIPAL1 PLCE1 CAPZB CTNND1 RUSC2 PSMA4 CACNA1I FKBP9 FADS1 USP16 KDM5C SCD5 INSIG1 MON1B CDC123 GANAB COX7C MAST4 H3C15 HMGB1 SRRM1 FBXL2 TMEM63B TRPC4AP FBL RPL41 DVL2 WWC1 ATXN2L UBC PRPF8 BOP1 BAHD1 MTHFD1 FOXRED1 SETD1A FOXO1 PKM LRRD1 SMAD2 SLITRK4 MAPKAPK2 TRIM65 ATP5F1B PA2G4 RUVBL2 NUP85 ZNF432 HMGA1 PACS1 KIF3B PSME1 COL14A1 RPL37 HSPA8 ANKRD27 FLNA DUS2 TMCC1 EBI3

Column: JCMM-23-7844-s002.xlsx-Sheet1-Unnamed_5
Caption: confirmed targets of the common up‐ and down‐regulated miRNAs from peripheral blood leucocytes (Table **S4**)  Click here for additional data file
Genes (101): LILRB2 RESF1 CYLD ZNF652 DIO2 DEPTOR TMEM218 TCF7L2 SRPX2 KPNA6 IFT54 C8orf33 ARHGEF33 MEIOC ZNF460 EPB41 LUC7L HNRNPF ZFP30 MDN1 RAD51 TBCA TRPS1 MTFR1L POU2F1 DPYSL3 EN2 RUNX1T1 CDKN2AIP HOXD12 MIA3 NFIX COIL ADD2 WT1 LYSMD3 ADAMTS5 CXCL5 COQ7 PCGF2 WNT3 ZNF792 TMEM248 TMEM236 TRIM24 APOL6 CNN3 SMC2 LANCL3 PANK3 GULP1 TENT4B RAB13 MACC1 ACVR2B CLPB SCYL3 MTF1 ZNF699 KANSL1 MAP3K9 SCN2B ZNF107 ONECUT3 ATP1A1 TPM1 GPR155 ARL5C CREBRF MARCHF1 AAR2 RICTOR WNK1 IRAG1 GID4 PLCG1 ITPRIPL1 MYD88 GDF7 CLMP ZWILCH GP2 LONRF2 SESN3 OPRM1 MARK4 GAS7 ST6GAL1 KIRREL1 FEM1A ZNF326 CDK6 SNX16 OAZ1 GRK1 DCAF17 SYT6 SRRM4 CDHR1 CREB5 TOX4

Column: JCMM-23-7844-s002.xlsx-Sheet1-Unnamed_6
Caption: confirmed targets of the common up‐ and down‐regulated miRNAs from peripheral blood leucocytes (Table **S4**)  Click here for additional data file
Genes (196): GGCX NRBF2 KDM2B G6PC3 RNF152 TMEM250 PRPF38A TNRC6A ITGB8 VPS41 NUP98 H3C2 HOXA9 H2AX EML4 RPL27 USF3 EXOSC6 ISOC1 PTEN MRAS GDPGP1 CHST1 HDX ATP11C BTF3 AGAP3 MT-CO2 KMT2C AGO1 AGO3 CNN3 AGO2 QKI MXRA7 RPS6 MT-CYB ZNF431 SLC1A1 TMEM107 LAT2 CARS1 GAN SF3A1 PLEKHA3 H2BC3 SAT1 ARSB PHF12 CBS ACTG1 PPIL4 HSF2 SNX5 MT-ND1 HIVEP3 RPL4 PDE4C CYTH2 BSG CACNG8 EFR3B SRM MTA3 CTC1 CCDC74B NFE2L1 CD46 SERBP1 H1-2 GPR161 ZNF567 PPP1R15B YBX3 ATF7IP RBM23 SUPT6H COX20 H2BC11 CDC42EP1 NDE1 PRKAA1 HMGB1 MASTL H4C15 UBE2I SERF1B ELOVL1 SMAD2 RAC1 ASB16 TMPPE RPS19 YIPF6 HPS4 ZNF660 NUDT16 BLTP3A TSLP KIF1A MGST1 DOCK11 CNOT3 DGCR8 HNRNPAB USP10 RBM12B EEF1A1 GDPD5 ZEB1 RPL29 SLC12A6 NXN ZBTB4 RPL35A SRPK1 IRS4 CAPZB GRK6 ZBTB44 GRPEL1 LBHD1 LUZP2 FAM120AOS MSI2 ZBTB8A IPO13 POM121 CEBPG GARIN1A RPS29 GLMP ATP11B RPL18A SIGLEC9 QSOX1 MORF4L2 PNPT1 ZBTB34 GTF3C5 NFAT5 STK4 CHST6 LRRC1 CSNK2A1 PPP6R3 H3C15 ADM2 TANGO2 MTMR12 POLR2A RPS16 TMED5 TUBA1B TMEM33 MCTS1 CADM1 RAP1GAP2 ATP5F1B H2BC9 MRPL12 NOM1 LLGL1 IARS1 MT-ND4 AP1G1 SMAP2 SDC1 MRPL36 VPS37B ACTN4 RPL26 SEC13 ANKRD9 SLC31A1 SLC7A1 HACD1 PCSK7 RPL32 DDX39A CSNK1A1 BCL2L15 CDKN2AIP H1-4 PNPLA4 IMMT PTK6 HNRNPA0 GCM1 HSPA1B H2BC5 H3-3B RPL21 TCP1 EIF4ENIF1 ARCN1

Column: JCMM-23-7844-s002.xlsx-Sheet1-Unnamed_7
Caption: confirmed targets of the common up‐ and down‐regulated miRNAs from peripheral blood leucocytes (Table **S4**)  Click here for additional data file
Genes (619): AP1B1 PHF7 USF2 SAR1A OTULIN SSU72 MRPS10 HIC2 ZNF445 ANGPTL3 CTDSP1 TSPAN14 MARK2 GXYLT2 PRND APOC3 FOXJ3 C3 IFT54 MSH3 MAFK NCKAP1 STMP1 PEX2 PLEKHA3 CHAF1B TACO1 KCNC3 CLSTN2 COX6B1 PNPLA3 NRG2 SENP8 CDT1 RALGAPA2 SHROOM4 NUP42 PHF8 SLC6A4 PTPRF DAZAP2 WBP11 GPR173 BDP1 AKR7A2 DOCK7 NME1-NME2 ZNF561 KLF10 SRSF9 NFASC CBX8 FLOT1 SNRPD1 CASKIN1 SLC43A2 OR7D2 PLEKHM1 MLH1 ATXN7L3 METTL14 KDSR GPRC5B GON7 PGPEP1 LARP1 COA4 MSC MICOS10-NBL1 IRGQ OTUD7B SHISA6 TMEM109 DIS3L CDKN1B NFATC2IP CDKN1A CBS FEM1B BMP3 TRIM44 TRPV1 LILRA2 SPRING1 ZNF785 DDX19B ZNF417 MCCC2 TBC1D15 ITPKB SSH2 CELSR2 PLAC8 DNA2 SLC24A4 SVOP SIX4 MDK KIF5B HMX1 PIGR PTPA PSAP RBM23 RASSF9 CHRFAM7A CACNA1C CAPZB HMX3 ARMC12 TOR1AIP1 CYP4F3 LYZ C1orf35 DEFB105B MED28 ZNF543 AP1G1 RUSC2 ASCL2 ITPRIPL2 DIPK2B LETM2 ZNF331 PSMB9 FUT9 NPR1 DSEL RAC1 SSH3 MPPED1 TNPO1 GTPBP1 ATP8B3 RHNO1 CLDN16 DNAAF3 PSMG4 EMC1 ZNF850 OCIAD2 CABP4 ZC3HAV1 GJD3 ORC1 SH3BP1 PSMD3 FKBP5 F8A3 SLC4A4 KIF5A ADGRL1 LDB1 UGGT1 BICD2 TATDN3 ASPH SPC24 LACTB SMAGP LYRM7 TIMM8A IL21R EVC AVL9 SYNJ2BP NFIC DNAJC28 IFT38 IRAK1BP1 MAT1A HOXB6 HMGA1 HAND2 PRX RHBDD1 SH3D19 CCDC69 S1PR2 HLX TMCO1 IKZF3 TRIP10 ING4 MTRF1L PAPLN PCSK9 LRRC32 PDF SECISBP2L ARL8A F2 FOXL2NB HSBP1 COL1A2 MCRIP2 ZNF43 SYNGR1 ASB8 PHKG2 RBL1 PRXL2C TGFBR1 BRD2 NPLOC4 FBXW8 ZNF626 UBXN2A RPL12 MNT HDAC5 SLC25A16 NAT10 LIN9 HPSE EIF3H CNBP APTX HNRNPA3 DFFB SLC10A6 POLR3K PRPSAP1 SUSD6 TRUB2 AGTPBP1 CAPN1 BCAS4 PLXNA2 CBX5 ORC6 RUNX1 ABCF3 GGPS1 UBTF MTHFD1 RNF170 ZBTB8B OGFOD1 MCTS1 CARD6 CENPL RGS17 IGSF6 GRINA KCNN3 DIRAS1 PSME3IP1 VEGFC LANCL3 OXA1L QSOX2 ALG14 ABCC5 SLC11A2 RNPEPL1 HMGN2 EEF2 MTX3 HERPUD1 FTSJ3 PDE12 C6orf141 MOG LHFPL4 SEPTIN8 DYRK1B CCDC8 ZBTB40 PCBD2 F2RL2 G3BP1 ATG12 RTL8A C8orf82 MOB1B LAMC3 PPP2R2A ELK1 NR2F6 MIGA1 TUBD1 TIPE3 SCARF2 WDR13 NLRC3 HBS1L SLC16A1 SMU1 NLRP9 TMEM184B EIF4EBP1 VTA1 PRKAR2A AHCYL2 ZNF699 HEXA AGO2 PHETA1 RALY SSBP2 FKBP8 THBS2 POC1A ELOVL6 E2F2 HERPUD2 C19orf47 E2F1 NUFIP2 VAV3 IGFBP4 CHERP LIMD2 NECTIN1 RGS19 DDX52 ZNF488 CERS1 PIAS2 ABCF2 NCS1 EXOSC2 ANO7 ADRA2B GK5 CAVIN4 IER5 GAPVD1 LIX1L AMPD2 NIPAL3 NAGK ZBTB44 LMNB2 PXDC1 PAICS SLC19A3 SPRED3 RAB11B SHB RHPN2 FAM117B MT1A AMOTL2 ZYG11A F8A2 LPCAT3 KLC2 QTMAN PER3 HOXB5 EEPD1 MRPS21 PADI3 GOSR1 CLSTN1 NR1H2 RNF135 PFN1 KCNK1 TIRAP CTNS RIMBP3C SLC16A4 GIPC1 PRR12 C10orf95 GPR75 FYTTD1 ADAMTS14 FAM168A GPR107 ZNF787 ANKS4B PON1 RPL23 GDE1 TMEM81 CARD10 QTRT2 XRCC2 FBXO47 NPY4R BBS5 B4GALT5 RETREG3 RNF115 PI4K2B ZBTB16 HOXC6 SHE TPRG1L UBE2D3 SCAMP4 PHYHIP ZBTB24 ZNF451 ZNF835 SOWAHA KLK4 TBCCD1 FURIN RGS6 KDM2B BAP1 SLC35E2B DCAKD GLB1L3 PPIL6 ALDH1B1 PGAM1 TMEM169 FAM227A GMPR FIGNL1 S100A2 AAR2 REEP4 CRCP DHTKD1 SRCAP LGALS3BP POLR2J3 VWA7 GPAT4 PLXNA3 CD300LD CSNK1E DSTYK IDS ADK DUSP14 UGDH KHSRP SF3A1 MTURN MYBL2 SFRP1 ZNF8 PLEKHG2 SLC34A2 FBRS ICOSLG CAMTA2 ENTPD1 TERF1 HACE1 RPRM DAZAP1 LRRC58 EFNA1 FUS NACC1 BTF3L4 ABL2 ORAI2 CPNE2 UBC MRPS16 MSANTD3 CFAP97D1 B3GALNT2 YWHAZ DCTN6 ZNF333 ABHD2 DDA1 GET3 SACK1F C20orf144 ACAD8 ANKFY1 SAMD9L TRAPPC2B PLCXD2 VHLL RPS6KA2 WT1 GLG1 GSR CNDP1 PSMF1 SCRG1 ZNF740 SMTNL2 SIN3A GTPBP4 FRMD8 SMIM15 ARRB1 PARD3 HES2 NOM1 ADAMTS17 ERC1 CDADC1 MARCKSL1 NHERF2 KCNE4 PRSS21 DTX2 MOB3A TVP23C SYK FASTK VSIG1 GPS1 CDCP1 ZNF519 ZNF101 CAD NANOS1 C17orf75 NEK9 PCNP RPS15A ARL10 BAG1 UBFD1 RBM28 OLFML2A EIF5A C6orf132 USP49 FAM234B ZNF460 VPS35 UQCRFS1 TMEM181 MSN AOPEP KLK10 ZSCAN2 SUSD5 HAUS3 GNAI2 ARSL EMC3 MRM3 TRMO POLR2E ZNF383 HSP90AB1 RABGAP1L ADCY9 SRPX2 FITM2 TOR4A SNRPD3 LPIN3 CLPX KLHDC8A NBL1 MDM2 ANP32B PIK3R1 PHAX ALDH5A1 COX15 NF2 LIMD1 MARCHF6 CFAP107 STX4 NAV1 MYPN PLIN5 BROX AS3MT PURB PSENEN GABARAPL1 EIF5AL1 CXCL10 CNKSR3 POFUT2 MAPRE1 ZNF292 ZNF347 VHL PPIC MSI1 DEFB105A FAM229B RTL8C KLHL11 SH3BP2 TRAF6 PXMP4 YIPF4 HACD2 PANK3 FAM53C MGST3 UPK3BL1 HIP1 UNC13A ALG1 PPIL4 MFRP STX1B CALR FAM151B C5AR2 SAMD5 TRMU CAPS WASF2 FUT1 CLDN4 SLC47A1 ZNF175 SUMO1 RNF125 FAHD1 POU2F3 PARP2 RPS19

Column: JCMM-23-7844-s002.xlsx-Sheet1-Unnamed_8
Caption: confirmed targets of the common up‐ and down‐regulated miRNAs from peripheral blood leucocytes (Table **S4**)  Click here for additional data file
Genes (139): ANG FOXN3 MGMT GDNF MSH6 SEC62 GNAI1 PPP2R2A C1QTNF3 MOB4 ELL2 PDE12 UNC13A PRPF8 ZDHHC9 AKAP1 MET SLC26A7 CTNND1 NLK NBEA FDXR RSU1 UGT2B17 MTF2 PRNP RNF141 ZFP14 CCDC117 SESN3 MINDY2 C5orf15 KDM4C DCAF5 GSK3B EFR3B TXNRD1 DDX19A ZNF224 RAB5IF FLCN VLDLR FGA HSPA13 GNAL ZFX GCK FGG ZEB1 ATP5MC3 FCHO2 ZNF367 G6PC2 SLAIN2 CPEB4 AIRE ZNF12 ZBTB20 CFAP97D1 SECISBP2L KPNA4 RPS4X RNF38 ZFHX4 PDXK SOD2 MGAT4A ABCA3 ELF2 MPLKIP RGL2 EIF4EBP2 ZNF512B RUFY2 RNASEL ZNF207 CCDC38 UQCRFS1 ATXN3 MSL2 RAB14 HCAR2 VGLL4 GPBP1L1 DCTN6 MALT1 CDCP1 NR2F2 ZBTB34 RPS24 DYNC1H1 ACAP2 PPP3R1 RDX RECK UBE2D1 MTMR7 YWHAE NUFIP2 AASDHPPT DIDO1 GRAMD2B PDE7A GAB1 TGFBR2 GUCD1 LVRN TRMT13 TNRC6A QSER1 SRRD STAG2 XKR4 RECQL KPNA3 HSPE1-MOB4 FAM163A SGCD CCDC80 MOB3B FGB RPRD2 TMPO IFNG CCT5 AKT1 RASGRP3 FRAT1 ATAD5 HNRNPR CSDE1 SRP54 MED10 MC2R CAMSAP1 MYO3A PPHLN1 PHF10 ZMAT3

Column: JCMM-23-7844-s002.xlsx-Sheet1-Unnamed_9
Caption: confirmed targets of the common up‐ and down‐regulated miRNAs from peripheral blood leucocytes (Table **S4**)  Click here for additional data file
Genes (72): TNS1 SMG7 HOXD11 C1orf210 REL RAB11FIP4 ZNF185 TMEM184B PLSCR1 ARHGDIA AQR SMKR1 KHNYN B3GAT2 VPS13A ZNF34 CLTC RTTN AURKA HSD11B1L ADRM1 ARSL DSTYK NPVF CTCFL ACVR2B FEM1B ABCG8 IGDCC3 L2HGDH FER ZWINT PSME4 THBS2 CEP15 OGDH TRAT1 TMEM120B CCNT1 SLC25A36 POMGNT2 BTNL9 GMPPA SIGLEC8 C1QTNF3 GJB7 MYO10 CDK6 ARMC10 LONRF2 CUL2 CCBE1 AMOTL1 ZNF800 TIMM17A HEY2 PCCA EIF2B5 NFYA MEAK7 NDUFC2-KCTD14 HOXD4 MKI67 TXNIP MLST8 CRAMP1 ERBB2 RBFOX2 SLC2A5 HAPSTR1 G3BP2 PLGRKT

Column: JCMM-23-7844-s002.xlsx-Sheet1-Unnamed_10
Caption: confirmed targets of the common up‐ and down‐regulated miRNAs from peripheral blood leucocytes (Table **S4**)  Click here for additional data file
Genes (115): RUBCNL ZNF844 CLVS2 SPRTN POLR1F MET CMTM4 AFG2A ZNF215 QTMAN MCMBP ELP2 COL18A1 H3-3A PSMB9 ZNF117 SMIM13 H2AC21 PISD SPART KLF13 MAP3K2 RPS7 TNPO3 ABCD2 CSNK1G1 PIGS DCTN5 ZNF772 MTFR1 JMY TMED4 LIX1L ZNF138 PDP2 BAK1 HSPA13 RTN4RL1 EXOSC2 PPM1H EZR ABCC12 COL4A4 CRCP ZNF585B ATP7A ZNF487 SLC25A46 VKORC1L1 FRRS1 AKIRIN1 REL CERS2 ZNF468 ZNF83 NHS KIF23 SNAP29 EIF4EBP2 VSNL1 MLEC ZFP1 ERH SESN2 HHLA2 TNR EIF1AD NDUFA12 PURB DCX DDX3X SH3PXD2A ZNF415 PCCB SLC35F1 SERBP1 CRK ATP13A4 SPAG9 EIF5 AMOTL1 GLUD2 DIO2 ZNF525 GRPEL2 ULBP2 AKAP6 FOXN3 ZNF846 IPMK ABHD4 SYPL1 RPN2 ZNF584 LYPLAL1 AGAP9 MRPS23 ZFX UBE2D3 ZNF394 CDC14B AKAP17A PSMA7 ZNF195 ST8SIA5 TXNRD1 ZNF268 TFDP1 ZNF121 POU2F1 REEP3 TMEM70 INSL4 CCNE2 CCND1

Column: JCMM-23-7844-s002.xlsx-Sheet1-Unnamed_11
Caption: confirmed targets of the common up‐ and down‐regulated miRNAs from peripheral blood leucocytes (Table **S4**)  Click here for additional data file
Genes (228): REPIN1 HOXD9 VAV3 GIGYF1 SMN1 RCOR1 KCNH1 CD248 TAB1 SH3GLB1 REEP4 SLC6A9 MARK2 GDF15 TBCK CTDNEP1 AMER1 IRF2BP2 RPL41 CDCA4 SPIN4 SMCR8 KMT2A KARS1 PRSS8 JMY ABCG4 ADCY9 TIAM2 STXBP5L TBC1D2B MPZL3 NOC2L TFAP2A FLCN CAPS KMT2D VCAN AGO1 SETD5 NUDT3 RBMS2 LZIC RPAP2 RHOG TRAFD1 ARL6IP1 EIF3F BCL7B BTG1 SOCS7 SYNJ2BP CRIPTO3 RPLP1 SLC1A5 TPI1 MCFD2 ZMAT4 ATXN7L3B SPTA1 RPS24 YTHDF3 ZNF644 ZNF268 SYVN1 SDC2 PACSIN1 LDB1 SIK2 RPL13A COL22A1 HSPA8 POTEM B4GALNT3 INO80C FRK THBD ACACA MSX2 SOWAHC AMOTL2 RPAP1 NOA1 SRSF1 RCAN2 FOLR1 LCE1A ZNF419 NR1H2 LIPG GXYLT2 ZCCHC2 CHCHD10 TRPC5 ICMT CHD4 LAIR1 ZNF185 DNM2 BSN CALN1 FBXO41 AURKA TIMM22 RUBCNL SSTR1 RAB25 ATXN2 SMN2 FKBP8 EXT2 NUMBL ZPR1 MAU2 CAVIN1 COX19 REEP5 DCUN1D5 DRG1 HOXC4 PPP1R3F ATXN3 SOD2 PPM1L SASH3 ZNF614 ZNF444 MAP7 SH3TC2 CPSF2 ADRB1 CDC42BPG METTL16 GRAMD1B PGAP4 ZNF585A TRPV2 CBX6 THRB GYS2 UGT2A2 TXNIP PRR11 EPHA4 N4BP1 POTEG SYT7 IQSEC1 PLAGL2 SLC25A22 BCL2L12 ZSWIM4 TMEM109 SESN3 MIDN ATP6V0A2 MEI1 RHBDF2 SRCAP LMNB2 GJB1 AIRIM UGT2A1 SNX12 NOS1AP PUM2 COXFA4L3 GAN ZNF648 NPLOC4 SBNO1 MRPL19 GDF7 EVX1 MLLT1 LUZP1 NUP62 UPK2 SUV39H1 TM9SF4 XKR4 NABP1 CDC42SE1 BCL2L1 CPPED1 MEX3A PMEPA1 CCNL1 ZNF429 NFE2L1 GJD3 BICRAL RGMB WNT9B HEYL CDKN1A ATP1B3 CDKN1B ZNF84 TTYH3 CTIF SEC61A1 RAB1B ALS2CL RANGAP1 CDH5 NCS1 TMPRSS5 LRAT CDKN2AIP CDKL2 NACC2 MARCKS TUBB2A SMUG1 MPHOSPH8 EIF5AL1 DMRT2 PDCD4 RPRD2 FZR1 HPR CBX5 NEUROD2 BASP1 MIER3 RABGEF1 ERCC1

Column: JCMM-23-7844-s002.xlsx-Sheet1-Unnamed_12
Caption: confirmed targets of the common up‐ and down‐regulated miRNAs from peripheral blood leucocytes (Table **S4**)  Click here for additional data file
Genes (83): GIGYF1 ZNF875 BPNT1 WDFY2 EXOSC2 FNDC3B TMEM120B EMP1 ADK SLC35E4 GPX1 PLEKHM1 LMNB2 TIMM8A UBE2D2 ID4 GRK1 METTL27 PLAGL2 SNCG SH3D19 HIP1 FDX1 SRSF9 LAX1 SRCIN1 BAP1 AMOTL2 PRSS8 INAFM1 PHAX IFT38 NEGR1 CHST3 RAB7A EDARADD UBE2D4 STEAP3 DUSP7 PRPSAP1 MGST3 PLIN5 ACOT2 NTMT1 DRAXIN ZNF419 EIF5AL1 SLC6A8 ALDH5A1 F2 HSD3B7 ITPKB RPS6KA5 G3BP1 SKIDA1 MIEF2 RUSC2 GDE1 RALY AP5B1 CPNE5 PLBD2 RAB5C ZCCHC14 TPD52L3 SBNO1 PKMYT1 PRKAR2A TRIM44 BDP1 YPEL1 TOMM40 MEN1 APOBEC3C KLHL15 GOLGA3 CC2D1B ARHGDIA RIPOR2 SF1 ZNF785 SETD5 EREG

Column: JCMM-23-7844-s002.xlsx-Sheet1-Unnamed_13
Caption: confirmed targets of the common up‐ and down‐regulated miRNAs from peripheral blood leucocytes (Table **S4**)  Click here for additional data file
Genes (105): MYH9 CTDNEP1 WIPF2 U2AF2 PAX2 AHDC1 PRAG1 CAPN15 ACY1 CAMK2A BLVRA NOS1AP ARID5B UBE2V1 ASB16 SLC4A2 TMEM91 SPATA2 RPL7L1 MIDN MED28 MTRF1L ANKRD52 NLGN2 HIVEP3 CCDC106 NSD1 NAV1 RBM20 ATP1B3 RNF187 PEA15 TMPRSS5 HBP1 ZC3HAV1L SRM SZRD1 HSP90AB1 MTFR1L GPRIN1 SREBF2 SFN SOX4 PGAM4 KRT80 KMT2B RHBDF2 STMP1 MBD6 TMCC1 PGAM1 NIBAN2 MEF2D NPTXR RAF1 PKD1 IL31RA MAFK ACTG1 PEDS1 UST NFIC MSANTD3 UBQLN4 B4GALNT4 ARHGDIA MDM4 TPRA1 PSMD11 CRCP CEBPB PEDS1-UBE2V1 TUBB TUBB2A ELFN2 LIPG ATP6V1E1 HS6ST3 KLHL38 MFGE8 TMEM192 STRN4 ADISSP CHD3 SYT13 NACC1 HOXB6 CCDC121 PHF12 MKNK2 MGAT5 SLC29A1 PPIL1 AGAP1 ABHD14A-ACY1 ZBTB34 POLL URM1 LASP1 MNT CALM3 OGT FSTL3 STIP1 ZNF563

Column: JCMM-23-7844-s002.xlsx-Sheet1-Unnamed_15
Caption: confirmed targets of the common up‐ and down‐regulated miRNAs from peripheral blood leucocytes (Table **S4**)  Click here for additional data file
Genes (48): EIF1AX EPHX4 RBM8A ARSD CEBPG NLGN4X SHMT1 ABCF2 MOG PARD6B YY2 SLC35B3 ZNF502 SLC35F6 ARNT ACTR1A IKZF5 INMT PSMB9 MTAP ZNF410 RAPGEF1 NAA20 ZYG11B RC3H1 NDNF MAP10 TNFSF15 STAR PXMP4 BARHL2 ZNF732 ZNFX1 TUBD1 DIP2A CDK9 KIAA1143 GRAP2 SMYD4 SELENOF PPM1L BMPR2 NUDT3 FAM13B RUNX1T1 DDHD1 URM1 PNN

Column: JCMM-23-7844-s002.xlsx-Sheet1-Unnamed_16
Caption: confirmed targets of the common up‐ and down‐regulated miRNAs from peripheral blood leucocytes (Table **S4**)  Click here for additional data file
Genes (174): RASGRP1 MARCKSL1 ZNF516 ABHD17C REXO1 SFN ESCO1 MUC15 PNPLA7 TTLL7 MIER1 ZMIZ1 PDE3A ESS2 TCF3 FOXG1 PTMA CDKN1B PPP1R9B TIPRL POTED PEDS1-UBE2V1 SMIM14 GLIPR1L2 MYO1H PPP1R10 DNAJB6 ESYT1 UBE2W PPP1R15B ELMOD2 SLC25A37 KLF12 MSN MID1IP1 EIF4EBP1 ANO8 SFMBT2 HOXA7 BCAS2 TTLL12 PABPN1 DPP6 PKIA BTD MKNK2 MAZ PPM1N TNRC18 TRAT1 TBPL1 PEDS1 OPRM1 NUP54 SOX1 CISD2 BCL7B TBX2 ITGA3 ZBTB46 CFAP263 NIPA1 PUS3 H2AX TAOK3 RAB17 RAB6C LARP1 STK10 SYNCRIP TLX1 PLXND1 RNF149 VKORC1L1 NHS ZBTB37 ZNF383 SPRY4 SLC38A1 CRK MIDN TG CCDC6 BCL2L2-PABPN1 MRNIP VAT1 MEN1 KDM6B KHDC4 CACNG8 SEPTIN9 LEPROT KBTBD7 PDCD10 KCNMB1 TTF2 B3GALNT2 TMED4 TBC1D13 CLDN4 MRPL57 CYBRD1 SKAP2 PPP1R14C UNC13A FOXN3 HSP90AB1 SESTD1 TNNC1 SESN1 SELE GIGYF1 CD82 NR3C1 ARID1A SON PLEKHA6 USP22 FHL2 BRCC3 GPRC5A DTX1 FAXC TDRKH CDCP1 CHERP SRP9 CCN1 TMEM130 TNC NCAM2 SIPA1L3 DNAJC30 MFSD6 FSTL1 ST6GALNAC1 PGAM1 PKM LONRF3 FBRS C18orf21 CYYR1 GALNT3 ALDH1A3 GRIK4 EIF4G2 CALHM5 EIF2AK2 HLA-C ATP6V0E1 WASF3 BLCAP UBE2V1 KLHL28 WNK1 MYOCD TNRC6C FIBCD1 DAB2IP BDP1 CALU KSR2 RNF126 NEK2 POLR2F METAP2 ASXL2 RASL11B SLC39A11 CLNK LDB1 KLHDC3 SPOP LRIG1

Column: JCMM-23-7844-s002.xlsx-Sheet1-Unnamed_18
Caption: confirmed targets of the common up‐ and down‐regulated miRNAs from peripheral blood leucocytes (Table **S4**)  Click here for additional data file
Genes (465): KRAS SH3BP5 LNPK ZXDA FIGN PIP4K2C KLHL15 ABCF3 DONSON ATXN2L MTF2 U2SURP GARIN1A ZNF107 CD46 IER5 ZFAND4 BCOR LRRC27 TSR1 POM121C GREB1 PELI1 ZNF281 CERCAM RRAGD KLF10 PTGIS LRTOMT RPF2 LYVE1 KYAT3 FBXL3 DDX5 RAP1A KCTD6 CGNL1 FEM1B SKP2 HACD2 AGTRAP IFNLR1 FOXK1 KIAA1586 RETSAT ZNF442 ZC3HAV1L SLC7A11 CD55 CLIP1 QSOX2 DEGS1 EFHD2 GBP4 BBS10 ELAVL1 UHMK1 CFAP418 NEK7 GRWD1 PGAP1 SKI GGCT CWC27 LMNA GLP2R SCIMP CEP104 SCML2 LAPTM4A TMEM245 OCLN ZKSCAN7 BTG3 CSDE1 ANKRD9 NTM HYPK BIVM TBXA2R PDZRN4 ACSL3 PRKD3 HOXA9 CDCA7 BCL11A PCCB B2M TRMT5 CCND2 MCAM ANKRD40 LRPPRC SLC39A7 QTRT2 ABCG2 FYCO1 SH3RF2 ATP13A3 GNL3L CEP43 NUP205 RHOC UBE2Z HMGN2 SNRK CRKL AFG2A TCIM APPL1 CSE1L POGLUT3 HMGN4 NSG1 ZFHX3 LEPROT ROCK1 LUZP2 ZBTB8B PCGF2 MYLIP SZRD1 UBXN2A ZNF699 GK5 TANGO2 EIF2A TRIM72 LIMS1 MATCAP2 CRY2 ZCCHC2 PAK4 ADI1 ZIC5 TUBB3 MAT2A OCIAD2 H3-5 PSPH NUP50 BRIX1 MED29 MKX ZNF83 PLAG1 ITIH5 PDS5A ID4 PANK3 ASF1A TTC8 HECTD2 PGM3 CC2D2A ABHD2 ARL5C RBM8A RPL37A ADCYAP1R1 HAUS8 SPC24 AKT1 SFXN1 SYPL1 EP400 IGSF11 PALM2AKAP2 PLPP3 SNX5 RNF11 KLHL27 SPIN4 ERH NUFIP2 MET CREBRF CPM SAMD12 CTTN PURB BAAT ZNF619 TAF13 KIF11 AHCY HSPA8 ZXDB H3C6 ITPR1 NOL11 MECP2 TMEM43 CCNG2 FAM241A ARHGAP12 MORF4L1 GRK4 TES RIMS4 SLC30A7 SOX4 SLC38A1 RNF24 MFSD8 KCNK1 KCTD20 SPTLC2 PON1 PPP1R14C DLC1 SP140L CCND1 ZNF264 PPP2CA GID8 IMP3 DNMT3A AMOT CDK6 SLITRK4 KRT15 TMLHE AIG1 PDE4D REV3L GNS FRAT2 TXK GRK2 TNS1 KLF6 BCL2L11 JARID2 LCLAT1 MPHOSPH9 GPR157 OSBPL1A ATXN1 PEBP1 RAB5B PTP4A1 PDCD4 RGP1 NCKIPSD TAL1 LPCAT1 YIPF2 POFUT2 GPX8 C18orf32 EEF1A1 STOM TLNRD1 DEPDC1 RNASEH1 PPFIBP1 FBXO21 TSPAN3 ATP5F1A PTPDC1 C1orf198 CNNM3 RHOA KLHL42 YWHAZ YY1 DSC3 TNFRSF13C BUB1 ZNF878 CAPRIN2 DSN1 SNRPD3 GABPB1 FFAR4 KDELR1 INIP RCAN2 IL4 PPIP5K2 CNTN4 TNFRSF10B RASSF9 PTPRD PLEKHB2 ZFYVE26 SLC27A1 SERTAD2 BPGM PIM3 BCL10 BTD SOCS3 GATC HOXA10 SON KCTD10 ELAVL4 NET1 RGPD4 CDC23 ZNF845 PIAS1 FOSL2 MED17 SMC3 RPL32 NUP42 HSDL1 ACER3 LIFR EFCAB14 DDX21 FAM117B SOD2 MDM2 GAN SYNJ2BP APOL4 MITF MYORG KAT6B ISG20L2 PPP3R1 SLC38A2 SLC35G1 ZNF701 CYP1B1 L2HGDH DR1 CAB39 RASEF CALM1 EIF3L LYRM7 BLTP1 LRRD1 MRPL36 HSD17B12 STAT3 HERPUD2 BTBD10 NUDCD2 PSMG4 NLRC3 HSPA1B TVP23C DCTN5 TNIP2 RIT1 IPO7 SPRING1 PRICKLE1 SNX24 EXOSC6 MGST2 FKRP TRAPPC2 MRPL12 ZNF776 SLX4 NT5DC3 CDIN1 TMEM138 TRIM59 MRO SRSF7 TMEM263 PARVB SLCO1B3 AIMP1 SOX2 RFWD3 WDR35 PPWD1 PTPRF TIGD2 MTX3 MKLN1 INTS8 AGBL5 FCHO2 LTAP1 SLC24A2 PPIG SCARB2 ANKRD29 MYPN CCSAP ACTC1 PEX26 GALNT3 SIVA1 FOXO3 LZIC LYSMD3 PUM1 POLI CALML4 PM20D2 UBE2V2 SLC6A8 ACIN1 SULT1B1 RHOH BCAS4 TM4SF1 CD84 MON2 FRS2 SIGLEC9 HNRNPA2B1 GXYLT1 SOWAHC KCNJ15 TOR1AIP2 MCMBP TASOR2 TRIM45 INO80D ZNF324B SLC16A14 IGF1R ECH1 WT1 TXLNG CC2D1B LBR CREBZF QKI OTUD1 LRP2BP SAMD15 PDK3 DCTN3 FMN1 DUSP2 ARL5B MINPP1 CDK9 TSLIG1 H3-3B HOXA5 RPS6KA5 PTBP1 KIF23 ZNF35 USP28 APOL6 PEX2 EZH2 ATP1A1 PUM2 NKRF SHCBP1 FUS PNRC2 TLX1 TLN1 TNFRSF10A CHMP4B ANAPC16 ZBTB18 ZBTB20

Column: JCMM-23-7844-s002.xlsx-Sheet1-Unnamed_19
Caption: confirmed targets of the common up‐ and down‐regulated miRNAs from peripheral blood leucocytes (Table **S4**)  Click here for additional data file
Genes (53): NAP1L1 SNX24 MT1A POLR3F FAM168A KIAA1210 AQP6 SOX4 TMEM68 CYB5R4 ASB16 CARD8 AMBRA1 TTYH2 ONECUT3 CAPRIN2 TVP23A MRPL36 SOX5 ACBD7 ZNF678 ARMH3 SON SIGLEC9 NKX2-5 PER2 ZNF280B PAX3 ZFP30 JAK3 CHMP1B NEK7 ZNF610 HNRNPA0 KANSL1 EP300 PARP1 ZNF558 GDE1 ZNF460 MIGA2 PPP2R2A DCX DYNC1LI1 VMP1 CC2D2A CRLF3 DIABLO YARS1 DCTN5 UBXN7 HNRNPC TMEM120B
